Paper: PMC6957189
Source: Rummagene, which extracts columns of genes from supplementary tables. Genes are given as human symbols even where the study used another organism, and not in the table's order.

Column: ppat.1008057.s007.docx-0-Upregulated
Caption: **S2 Table**  RNA-seq list of significantly regulated genes (Adj P < 0.05) for VA1 over mock.(DOCX)  Click here for additional data file
Genes (101): HNRNPH1 NIPBL GSDMB CCDC9B ID3 FLCN MED15 STARD7 NPEPPS LGALS9C OSBPL7 REC8 TRIM31 BMF ICA1 SLC17A4 TTLL3 VIPR1 LRP4 KIAA1217 SRRM2 ATG4B NOL4L MBD6 RBM6 CDKN1B RERE DMAP1 CA13 MICAL3 SPPL2B GRB7 EPS8L2 FTH1 TEPSIN CYP4F12 ZZEF1 PCGF2 IL32 GABRE DGKA SMAD7 RAB11FIP3 SF1 UVSSA ANPEP CREB3L1 STK36 ECHDC2 VEGFA PIGZ ZFP36L1 DAB2 CDHR5 TMEM185A MYO15B JMY CASZ1 EFNA1 ACHE MUC20 SLC26A6 ZNF12 LETM1 MAF SH2B1 PCK2 ERBB3 ZNF224 FAM111A POU5F1 TIMP2 PLA2G6 TYK2 NEDD4 SLC25A37 ZNF488 WSB1 CBLB GOLGA6L9 HOOK2 NFKBIZ PLEKHA7 ZNF3 MTMR11 CNOT6L CYP2C9 CDHR2 DGKZ AMY2B SLC25A29 PARP6 SHFL CCDC183 GOLGA8A MAP2K2 SCAMP4 FBRS SERINC2 PHYKPL RNF44

Column: ppat.1008057.s007.docx-0-Upregulated_1
Caption: **S2 Table**  RNA-seq list of significantly regulated genes (Adj P < 0.05) for VA1 over mock.(DOCX)  Click here for additional data file
Genes (7): CPSF6 KMT2D MT-ND1 MT-ND2 MGAT4B DDR1 SLC37A1

Column: ppat.1008057.s007.docx-0-Upregulated_2
Caption: **S2 Table**  RNA-seq list of significantly regulated genes (Adj P < 0.05) for VA1 over mock.(DOCX)  Click here for additional data file
Genes (148): PARP12 RIGI RNF31 CMTR1 HERC6 RSAD2 KCNC3 ADAR CCDC183 IFIT3 KIFC2 SAMHD1 ZC3HAV1 ATG16L2 GRINA DHX58 VEGFA STOX2 ALS2CL LENG8 GBP1 TRIM21 TRIM25 SRRM2 NPAS2 NHSL3 MBD6 SYT8 UCKL1 IFIT2 BAZ2A BATF2 RTP4 IFIH1 EPS8L2 HSH2D FLCN SCAMP4 EPSTI1 PNPLA6 DDX60L SAMD9 TMEM94 IFI16 PNPT1 GABRE IRF7 PML SLC67A1 UNC93B1 MYO1A CCDC57 OAS3 LGALS9 LPIN3 MST1 RUBCN ANO9 OPTN STK11IP OGFR TAP1 ECHDC2 MSH5 RNF213 CDK18 MYO15B MTMR11 PTPN14 BRD4 EPN1 LRP4 TAF1C GOLGA8A KAT2B IFITM3 RAB17 ATN1 HOOK2 USP18 DCAF5 HERC5 STAT1 TREX1 RNF19A NHERF4 MROH1 SUN2 MX1 IFIT1 PLEKHH3 PARP10 KIF12 PHYKPL EIF2AK2 EPOR PAQR5 DGKA CAPN8 PARP9 PLEKHG2 DDX60 ISG15 BICDL2 TTLL3 GABBR1 OAS1 ATG4B ZNF76 TOR1B ETV7 STAT2 REC8 RNF207 IFI44L BOP1 MX2 BST2 IFI27 LRCH4 LAP3 CMPK2 XAF1 MLPH OAS2 IFI44 RBM6 OASL ANKZF1 ZBP1 LAMP3 IFITM1 HELZ2 AP1G2 LAMB2 JMJD7-PLA2G4B SHFL WSB1 SLC25A28 YEATS2 IFI6 RDH13 AGAP4 UBE2L6 IFI35 UBA7 MBOAT7 ACHE

Column: ppat.1008057.s007.docx-0-Downregulated
Caption: **S2 Table**  RNA-seq list of significantly regulated genes (Adj P < 0.05) for VA1 over mock.(DOCX)  Click here for additional data file
Genes (131): DDB1 TMTC2 AGR3 SLC35B2 MAFF PTGR1 MAPRE1 EZR ARFGEF3 SPINK1 RPL27 C1orf116 HAS3 AHNAK RPL32 LDLR NOMO3 ARF4 ARCN1 DHCR24 XRCC6 TGS1 RPL13A ARHGDIB KRT19 CYB5B RPS4X ATP5F1A ATP5F1B RPS3A RPL15 NQO1 ISY1-RAB43 RPL27A TFRC RPSA CYBA REPS2 LGALS4 MYCBP2 ATP5PD S100A6 TXNIP RPL4 CLIC1 PANK3 RPS24 ST6GALNAC1 RPL7A NT5C TMX2 RPS12 EEF1A1 RPL14 RPL3 SPTLC2 ANXA10 SLC9A7 RPL12 DUSP4 BCAS1 RPL19 MYNN MT-CO2 RAB25 COX6A1 ATP5MC3 HSPD1 TSPAN5 LRBA LDHB PPIA AGR2 RHPN2 CKAP5 SERPINB8 EEF1G REEP5 ANXA1 HMGCR MT-CO1 RPL10A CA2 KRTCAP3 RPL23A EIF4H TMED9 KLF13 DUSP5 FOSL2 ANXA13 SLC16A1 CYB561 NSDHL EFCAB14 MT-CO3 KIF5B EIF4G2 COX7C VIL1 MGAT3 DNAJB1 PCSK9 TPM3 H2AZ1 PSMB2 TGFBR2 ITGA2 H3-3B HSPA8 STARD10 DLAT PRKCI CALU ATP10D RPL5 RPLP0 ATP7B GCNT3 RPS18 RPL29 CCT4 UQCRC2 PGAM1 RPL7 COXFA4 SYTL5 TAGLN2 EIF4A1 XBP1 ADNP2

Column: ppat.1008057.s007.docx-0-Downregulated_1
Caption: **S2 Table**  RNA-seq list of significantly regulated genes (Adj P < 0.05) for VA1 over mock.(DOCX)  Click here for additional data file
Genes (5): SYNPR ANKRD36 LARS1 PLCG2 H1-0

Column: ppat.1008057.s007.docx-0-Downregulated_2
Caption: **S2 Table**  RNA-seq list of significantly regulated genes (Adj P < 0.05) for VA1 over mock.(DOCX)  Click here for additional data file
Genes (48): COPB1 KIAA0232 G3BP1 RASSF6 SLX1B DNAJC10 UGDH HNRNPA3 MTF1 SEPTIN7 AKAP10 EIF4G2 ARL1 CD59 MT-ND3 BZW1 DNTTIP2 MAPRE1 GPD2 RPS27L RAB3IP SCAND3 TPM4 NQO1 MORF4L1 ACTR2 SEC63 GSK3B CREB1 FERMT1 GLOD4 ITGA2 CDV3 CEACAM6 TXNRD1 N4BP2 SLC7A11 EFNB2 PLS1 ZNG1A UBE2H ZCCHC9 ITGB1 MYO1E ANXA1 TMEM87B RPS6KA3 MTMR1

Column: ppat.1008057.s012.docx-0-Name
Caption: **S7 Table**  List of primers.(DOCX)  Click here for additional data file
Genes (12): LGR5 OAS2 MX1 ISG15 MUC2 GAPDH ALPI CYP3A4 SI SLC15A1 OLFM4 SLC11A2
